Paper: PMC3430727
Source: Rummagene, which extracts columns of genes from supplementary tables. Genes are given as human symbols even where the study used another organism, and not in the table's order.

Column: v1.xml-Table_1-Unnamed_8
Genes (6): DDB2 ERCC2 ERCC6 GTF2H3 ERCC5 GTF2H1
